Source: Rummagene, which extracts columns of genes from supplementary tables. Genes are given as human symbols even where the study used another organism, and not in the table's order.

Genes (54): CCL17, NRP1, EGR2, AGTR1, PDCD1, IDO1, KLF10, LRRC32, TNFRSF9, CXCL10, LAG3, IRF4, CCR7, SOCS2, PRNP, CCR4, CD46, ITGAE, SLC22A2, CD86, TNFRSF4, CXCR5, TNFRSF18, IL9, IL2RB, CCL3, CCL11, CCL2, IKZF2, CCL20, CCL22, CCL19, DUSP4, CXCL13, ACVR2B, MDFIC, INHBB, RGS16, INHBA, IL10RB, CCL4, IL6ST, CCR8, IKZF4, GPR83, CD80, CCL5, SMAD3, CD274, SH3BGRL2, CCR6, IL15RA, RGS1, PLAGL1
Column: pone.0053903.s002.xlsx-Supplemental_Table_2-Table_S2_SNP_Information
Caption: one tagSNP for large groups of correlated SNPs [25]. Additional SNP information is in **Table S2**  SNP information.(XLSX)  Click here for additional data file

Genes (54): ACVR2B, KLF10, CCL2, IRF4, PRNP, IL6ST, CCL22, IL10RB, CCL3, IDO1, TNFRSF18, CCR7, IL15RA, IKZF4, IL2RB, TNFRSF4, PLAG1, CXCL13, RGS1, LAG3, LRRC32, CD46, CD86, CD274, AGTR1, CXCL10, SMAD3, INHBB, CCR8, CCL19, GPR83, RGS16, SOCS2, CCL4, PDCD1, CCL11, CCL5, CCR6, EGR2, SLC22A2, CCR4, CCL17, IKZF2, CXCR5, SH3BGRL2, ITGAE, NRP1, CCL20, IL9, MDFIC, CD80, TNFRSF9, DUSP4, INHBA
Column: pone.0053903.s001.xls-Supplemental_Table_1-Table_S1_Gene_information
Caption: RGS1, RGS16, SH3BGRL2, SLC22A2, SMAD3, SOCS2, TNFRSF18, TNFRSF4, and TNFRSF9 were chosen for study (**Table S1**)  Gene information.(XLS)  Click here for additional data file

Paper: PMC3559692
